Paper: PMC4695986
Source: Rummagene, which extracts columns of genes from supplementary tables. Genes are given as human symbols even where the study used another organism, and not in the table's order.

Column: v1.xml-Table_5-Gene
Genes (6): APC MSH6 MUTYH PMS2 PTEN STK11

Column: v1.xml-Table_13-Mutation
Genes (7): ATM BRCA1 BRCA2 CDKN2A PALB2 PALLD STK11
